Source: Rummagene, which extracts columns of genes from supplementary tables. Genes are given as human symbols even where the study used another organism, and not in the table's order.

Genes (183): ABAT ABHD14B ACAA1 ACOX1 ACY1 ACYP2 ADH1A ADH1C ADH4 AGXT AKR1B10 AKR1C4 AKR1D1 AKR7A3 ALDH3A2 ALDH6A1 ALDH8A1 ANP32E AOX1 ASPH ASS1 ATP5ME ATXN10 ATXN2L BAAT BANF1 BCKDHA BHMT BLVRB BOLA1 C19orf25 C4A CA2 CACYBP CALU CANX CAPRIN1 CAT CAVIN2 CBFB CBX1 CBX3 CC2D1A CCDC86 CDC5L CFL1 CHLSN CKAP4 CLIC1 CNDP2 COL18A1 CPSF6 CSTF2 CTSA CYB5A CYBB CYP4F11 DHRS4 DNAJB11 EBNA1BP2 ECHS1 EEF1B2 EEF1D EGLN1 EIF6 ELOB ELOC ELOF1 EPHX2 FAHD2A FBP1 FTL FUOM G3BP1 GALT GATD3 GFER GLYAT GNMT GPT GPX1 GRB2 GRHPR GRN GSTA1 GSTZ1 HAO1 HGD HIBADH HMGCL HMGCS2 HNRNPA0 HNRNPC HNRNPDL HNRNPK HPD HSP90AA1 HSP90AB1 HSPG2 HTATIP2 HYPK IDI1 JPT1 KHDRBS1 KHK KHSRP LDHD MACROH2A1 MANF MATR3 MFAP1 MMUT MRPL12 MRPL44 MRPS10 MRPS23 MRPS28 MRPS31 MYL9 NAP1L1 NAPRT NDRG2 NDUFS3 NIT2 NME1 NME2 NOLC1 NONO NSUN2 NTPCR NUCLEOLIN OCIAD2 OTC PA2G4 PALM2AKAP2 PARP1 PCBP2 PCK2 PEF1 PFDN2 PFDN4 PNPO PPA1 PPP1R2 PRRC1 PSPC1 PTGES3 RAB7A RBM8A REEP6 RPS5 SEC14L2 SERPINF1 SFPQ SHMT1 SNRPB2 SNRPD1 SNRPD2 SNX12 SNX3 SOD3 SORD SRP14 SRSF3 SSBP1 STIP1 STMN1 SULT1A1 SULT1E1 SYNCRIP TOLLIP TOMM22 TPPP TTC1 TTC36 TXLNA TXNDC12 UBXN1 UGP2 VBP1 VDAC1 YWHAQ YWHAZ
Column: 41598_2020_72510_MOESM2_ESM.xlsx-Table_S4-Unnamed_2
Caption: 12, 12, and 13 proteins were constructed in Sangon Biotech (Shanghai, China) (Supplementary Table **S2**)  Supplementary file2

Genes (50): AKR1B10 ANP32E ASPH BOLA1 CALU CANX CFL1 CKAP4 CLIC1 CSTF2 CTSA CYBB EEF1B2 EEF1D EGLN1 ELOC ELOF1 GRN HNRNPC HNRNPDL HNRNPK HSP90AA1 HSP90AB1 HSPG2 IDI1 JPT1 KHSRP MACROH2A1 MATR3 MFAP1 MRPL12 NAP1L1 NME1 NME2 NOLC1 NUCLEOLIN PARP1 PCBP2 PFDN2 PPA1 SERPINF1 SNRPB2 SRP14 SRSF3 SSBP1 STIP1 STMN1 VDAC1 YWHAQ YWHAZ
Column: 41598_2020_72510_MOESM2_ESM.xlsx-Table_S5-Unnamed_2
Caption: 12, 12, and 13 proteins were constructed in Sangon Biotech (Shanghai, China) (Supplementary Table **S2**)  Supplementary file2

Genes (9): AFP AKR1B10 ASPH CANX CKAP4 CTSA CYBB NME1 PARP1
Column: 41598_2020_72510_MOESM2_ESM.xlsx-Table_S6-Unnamed_1
Caption: 12, 12, and 13 proteins were constructed in Sangon Biotech (Shanghai, China) (Supplementary Table **S2**)  Supplementary file2

Paper: PMC7511324
